Source: Rummagene, which extracts columns of genes from supplementary tables. Genes are given as human symbols even where the study used another organism, and not in the table's order.

Genes (7): CNTF IGF2 BDNF IGF1 NGF GDNF NTF3
Column: v1.xml-Table_2-Factor

Paper: PMC4037150
